Paper: PMC6888281
Source: Rummagene, which extracts columns of genes from supplementary tables. Genes are given as human symbols even where the study used another organism, and not in the table's order.

Column: ol-18-06-6670.nxml--A_Upregulated_overlapping_DEGs
Caption: were termed DEGs-overlap and the top 20 upregulated and downregulated DEGs-overlap are presented in **Table II**  Overlapping DEGs in the GSE97001 and GSE83520 datasetsGeneZCCHC12CITED1CHI3L1LRP4dKLHDC8APCSK2CLDN1DPP4GLDNAPOC1NELL2CA12dCLDN16LAMB3TESCCDH2LIPHKCNJ2AGR2CDH3B, Downregulated overlapping DEGsCXCL12dDCNdFMO2CA4LRP1BMMRN1CFDLIFRCRABP1TFCP2L1PLA2R1IP6K3CSGALNACT1OGDHLPAPSS2TPOAPODDIO1SLC26A7MAPK4
Genes (40): AGR2 APOC1 APOD CA12 CA4 CDH2 CDH3 CFD CHI3L1 CITED1 CLDN1 CLDN16 CRABP1 CXCL12 DCN DIO1 DPP4 FMO2 GLDN IP6K3 KCNJ2 KLHDC8A LAMB3 LIFR LIPH LRP1B LRP4 MAPK4 MMRN1 NELL2 OGDHL PAPSS2 PCSK2 PLA2R1 SLC26A7 TESC TFCP2L1 TPO TRAF3IP2 ZCCHC12
